Paper: PMC3309555
Gene lists read by software from the paper's tables and supplementary files (Rummagene). Names were converted to human gene symbols, whatever the organism studied; row order is not kept.

Column: tp20127a.nxml--Gene_symbol
Caption: published.22, 23 Details of the 18 SNPs used for this study are available in **Table 1**  Dopaminergic genes and genotyped SNPsDRD5SLC6A3 (DAT1)DBHDRD4COMTMAOA
Genes (5): COMT, DRD4, MAOA, DRD5, DBH
